Gene lists read by software from the paper's tables and supplementary files (Rummagene). Names were converted to human gene symbols, whatever the organism studied; row order is not kept.

Genes (1521): A1BG, A2M, A2ML1, ABCA1, ABCA8, ABCB1, ABCB11, ABCC5, ABCD1, ABLIM1, ABLIM2, ABLIM3, ABTB3, ACKR3, ACOT11, ACOX1, ACOX3, ACP2, ACP3, ADAMTS12, ADAMTS16, ADAMTS2, ADAMTS7, ADAMTSL4, ADAMTSL5, ADAR, ADGRE2, ADGRL2, ADH1B, ADH4, ADH5, ADH7, ADIPOQ, ADIRF, AEBP1, AFDN, AFM, AGFG2, AGR2, AGR3, AGT, AHNAK, AHSG, AIF1, AIF1L, ALB, ALCAM, ALDH1L2, ALDH3A1, ALDH3A2, ALDH4A1, ALDH9A1, ALG3, ALOX12, ALOX15, ALOX15B, ALS2CL, AMBP, AMPD3, ANKRD22, ANKRD35, ANLN, ANO1, ANO9, ANOS1, ANP32E, ANPEP, ANTXR1, ANXA1, ANXA10, ANXA13, ANXA8, ANXA8L1, ANXA9, AOC3, AP1M2, APCS, APMAP, APOA1, APOA2, APOB, APOBEC3A, APOBEC3B, APOBEC3G, APOC2, APOC3, APOF, APOL2, APOM, APP, AQP1, AQP3, ARF6, ARFGAP3, ARHGAP10, ARHGAP27, ARHGAP32, ARHGEF10L, ARHGEF37, ARID3A, ARL4C, ARMC9, ARPC1A, ARSF, ASPA, ASPG, ASPRV1, ATAD2, ATF1, ATP13A4, ATP1A2, ATP6V1C1, ATP6V1C2, AURKA, AURKB, AZGP1, AZU1, B2M, B3GNT9, B4GALT4, B4GALT7, BAG3, BAIAP2, BASP1, BAZ1A, BAZ1B, BBOX1, BCAS1, BCAT1, BCHE, BCL2L11, BCL7A, BICC1, BICD1, BICDL2, BIN2, BLNK, BMP1, BNIPL, BOK, BOP1, BPI, BPIFB1, BPIFB2, BRPF1, BSPRY, BTD, BUB1B, C19orf33, C1QTNF2, C1QTNF3, C1QTNF7, C1orf116, C3, C5AR1, C5orf15, C5orf22, C6orf132, C7, CA1, CA13, CA3, CA9, CAB39L, CADM2, CADM3, CALHM6, CALML3, CAMP, CAP2, CAPN1, CAPN14, CAPN5, CAPNS2, CARD14, CASP14, CASP7, CASQ2, CAST, CASTOR1, CAV1, CAVIN1, CAVIN2, CAVIN3, CBR3, CBX2, CBX3, CBX8, CCDC117, CCDC69, CCDC71L, CCDC80, CCL18, CCN1, CCN2, CCN5, CCNA2, CCNB1, CCNB2, CCNL1, CCNT2, CD163, CD177, CD207, CD274, CD276, CD34, CD38, CD40, CD5L, CD9, CDC20, CDCA3, CDCA8, CDH1, CDH11, CDH19, CDK1, CDK2, CDK6, CDR2L, CDS1, CEACAM1, CEACAM5, CEACAM7, CEACAM8, CEBPB, CEMIP2, CENPB, CENPE, CENPH, CENPV, CEP170, CEP55, CERCAM, CERS2, CERS3, CERS4, CES2, CFDP1, CFHR5, CFI, CGAS, CGN, CGNL1, CHAF1A, CHAF1B, CHD3, CHEK1, CHEK2, CHI3L1, CHIT1, CHMP4C, CHPF, CHPF2, CHSY1, CIMAP2, CIP2A, CIRSR, CKAP2, CKB, CKM, CKMT1A, CKMT2, CKS1B, CLASRP, CLC, CLCA4, CLDN5, CLDN7, CLEC11A, CLEC2B, CLIC3, CLN6, CLSTN1, CLTA, CLU, CLYBL, CMA1, CMPK2, CMSS1, CNDP1, CNFN, CNN1, CNN2, CNPY3, COBL, COBLL1, COL10A1, COL11A1, COL12A1, COL14A1, COL1A1, COL1A2, COL23A1, COL28A1, COL3A1, COL5A1, COL5A2, COL5A3, COL6A1, COL6A2, COL6A3, COL6A5, COL6A6, COL7A1, COL8A1, COL8A2, COLGALT1, COPZ2, COTL1, CP, CPA3, CPA4, CPN1, CPN2, CPNE3, CPNE6, CPXM1, CRABP2, CRACD, CRACDL, CRB3, CRCT1, CRELD2, CRIPT, CRISP3, CRNN, CRPPA, CRTAP, CRYAB, CRYBG1, CRYBG2, CRYM, CSRP1, CST6, CST7, CSTA, CSTB, CTHRC1, CTNNA1, CTNNBIP1, CTNND1, CTSA, CTSB, CTSD, CTSK, CTSL, CTSS, CTSV, CTSZ, CTTNBP2, CWH43, CXCL1, CXCL12, CXCL17, CXCL8, CYBA, CYBB, CYBC1, CYP1B1, CYP2C18, CYP2J2, CYP2S1, CYP3A5, CYP4F12, CYP4F22, CYSRT1, DAPL1, DAPP1, DDAH1, DDHD1, DDX21, DDX24, DDX60, DDX60L, DEFA1, DEGS2, DEK, DENND2C, DENND2D, DES, DHCR7, DHFR, DHRS1, DHRS11, DLG2, DLGAP5, DMD, DMKN, DNAJB1, DNAJB11, DNASE2, DNMT1, DNMT3A, DPT, DPYSL5, DSC2, DSC3, DSCC1, DSG1, DSG2, DSG3, DSP, DTNA, DTX3L, DUOX1, DUOXA1, ECE1, ECHDC2, ECM1, ECM2, ECT2, EHD2, EHD3, EHF, EIF2AK2, EIF5A2, ELANE, ELN, EMCN, EML1, EML2, ENAH, ENAM, ENDOU, ENPEP, ENPP6, ENTPD5, EPCAM, EPHA1, EPHA2, EPHA7, EPHB2, EPHX2, EPHX3, EPM2A, EPN3, EPPK1, EPS8L1, EPS8L2, EPSTI1, EPX, ERBB2, ERBB3, ERO1A, ERO1B, ESF1, ESRP2, EVA1C, EVPL, EXPH5, EXT2, EZH2, EZR, FABP4, FABP5, FABP6, FADD, FADS2, FAM111B, FAM135A, FAM162A, FAM25G, FAM3B, FAM3C, FAM3D, FAM50A, FAM89A, FANCI, FAP, FBLIM1, FBN2, FBP1, FBP2, FCER1G, FCGBP, FCGR1A, FCGR2A, FCGR3A, FCN1, FCN3, FEN1, FERMT3, FGD6, FGFBP1, FGR, FHL1, FHL3, FHL5, FKBP10, FKBP11, FKBP14, FKBP7, FKBP9, FLG, FLNC, FLT1, FMNL2, FMNL3, FMO2, FMOD, FN1, FNDC1, FNDC3B, FOXK1, FOXP4, FPR1, FSCN1, FSD1, FST, FSTL1, FTL, FUT2, FUT5, FUT6, FUT8, FXR1, FXYD1, FYCO1, FZD1, FZD6, FZD7, GAA, GALNS, GALNT12, GALNT2, GAN, GASK1B, GBP1, GBP5, GBP6, GC, GCA, GCLM, GDA, GDPD3, GEMIN2, GFM1, GFPT2, GFRA1, GGH, GGT6, GINS2, GINS3, GINS4, GIPC1, GIPC3, GJB2, GJB6, GKN1, GKN2, GLS, GLT8D1, GLT8D2, GLTP, GMDS, GMPS, GNA15, GNAO1, GNG10, GNG7, GNS, GOLIM4, GOPC, GORAB, GPD1, GPD1L, GPLD1, GPM6B, GPNMB, GPR180, GPRIN1, GPS2, GPT, GPT2, GPX3, GPX7, GPX8, GRAMD1A, GRB10, GREM2, GRHL1, GRHL3, GRPEL2, GSDMA, GSDMB, GSDME, GSTA4, GSTM5, GSTT1, GUSB, GXYLT1, GYS2, H1-10, H1-2, H3C1, HAPLN1, HAPLN3, HAT1, HAUS1, HBA1, HBB, HBD, HBG1, HBG2, HBZ, HCK, HELLS, HELZ2, HEPHL1, HERC5, HEXA, HEXB, HGFAC, HIBCH, HK3, HLA-B, HLA-C, HLA-DQA2, HLA-F, HLTF, HMCES, HMCN2, HMGA2, HMGB3, HMGCS1, HMGCS2, HMGN2, HMGN5, HMMR, HOMER2, HOMER3, HOOK1, HOPX, HP, HPCAL4, HPGD, HPGDS, HPR, HPX, HS2ST1, HSD11B1, HSD17B8, HSPA13, HSPA1B, HSPB1, HSPB6, HSPB8, HSPBAP1, HTATSF1, HTRA1, HTRA3, ICAM1, ICOSLG, IDO1, IFI27, IFI30, IFI35, IFI44, IFI44L, IFIH1, IFIT1, IFIT2, IFIT3, IFITM3, IGF2BP1, IGF2BP2, IGF2BP3, IGF2R, IGFBP7, IGFL1, IGSF1, IKBIP, IKZF2, IL18, IL1RN, IL33, IL36A, IL36G, IL4I1, IMPA2, INCENP, ING1, INHBA, INPP1, IPO9, IRAG1, IRF2BPL, IRF7, IRF9, ISG15, ISLR, ITGA11, ITGA5, ITGA8, ITGA9, ITGAM, ITGAV, ITGAX, ITGB2, ITGB5, ITGB6, ITGBL1, ITIH4, ITIH5, ITPKC, ITPR3, IVL, IWS1, JAM2, JCHAIN, JMJD7, JPH2, JUP, KANK1, KANK2, KCTD5, KDM3A, KIAA0408, KIDINS220, KIF11, KIF14, KIF23, KIF26B, KIF2C, KIF4A, KIFC1, KLK11, KLK12, KLK13, KLK6, KLK7, KLK8, KLKB1, KNG1, KNSTRN, KPNA2, KRT1, KRT13, KRT15, KRT17, KRT2, KRT23, KRT24, KRT27, KRT28, KRT3, KRT31, KRT36, KRT4, KRT5, KRT6A, KRT6B, KRT6C, KRT71, KRT72, KRT73, KRT74, KRT75, KRT76, KRT77, KRT78, KRT80, KRT82, KRT9, KYNU, L1CAM, LAIR1, LAMA1, LAMA5, LAMB1, LAMB2, LAMB3, LAMC2, LCAT, LCN1, LCP2, LDB3, LGALS3, LGALS7, LGMN, LIG1, LILRB2, LILRB3, LILRB4, LIMA1, LIMD2, LIMS2, LIPA, LIPF, LLGL2, LMO7, LNX1, LOX, LOXL2, LPAR1, LPCAT1, LPP, LRG1, LRPAP1, LRRC15, LRRC17, LTBP1, LTBP2, LTBP3, LTF, LY6D, LY6G6C, LYPD2, LYPD3, LYVE1, LYZ, MAB21L4, MAD2L1, MAGEA1, MAGEA4, MAGEA9, MAGED1, MAGED2, MAGOHB, MAL2, MANSC1, MAOA, MAOB, MAP7D3, MAPK13, MAPRE2, MAPT, MARCKSL1, MAST4, MASTL, MB, MB21D2, MBD3, MBD4, MBNL3, MCEMP1, MCM2, MCM3, MCM4, MCM5, MCM6, MCM7, MCRIP2, MDC1, MDK, MELTF, MFAP4, MFAP5, MGLL, MGST2, MIEF1, MINDY1, MISP, MKI67, MKNK2, MME, MMP1, MMP10, MMP11, MMP12, MMP13, MMP14, MMP2, MMP23B, MMP3, MMP7, MMP8, MMP9, MMRN1, MNDA, MORC2, MORF4L1, MORF4L2, MPO, MPP7, MPZL2, MSH2, MSH6, MSMO1, MSR1, MT-CO3, MT2A, MTF2, MTHFD1L, MTHFD2, MTMR10, MUC1, MUC21, MUC5AC, MUC5B, MUC6, MVK, MX1, MX2, MXRA5, MYDGF, MYH10, MYH14, MYH6, MYH7, MYO1B, MYO1F, MYO5B, MYO5C, MYOC, MZB1, N4BP3, NADK, NAGK, NAIP, NASP, NAV1, NBEAL2, NCAPD2, NCAPG, NCAPH, NCAPH2, NCBP2, NCBP2AS2, NCCRP1, NCEH1, NCF2, NCF4, NDC80, NDN, NDRG2, NEBL, NECTIN1, NECTIN4, NEDD9, NEGR1, NENF, NFASC, NFIA, NFKB2, NHERF1, NIBAN1, NIBAN2, NIP7, NIPAL1, NKRF, NLRX1, NMI, NNMT, NOLC1, NOP2, NOSTRIN, NPEPPS, NPL, NRBF2, NRIP2, NSD2, NSUN2, NT5C1A, NUAK2, NUCB2, NUCKS1, NUCLEOLIN, NUDT12, NUF2, NUSAP1, OAS2, OAS3, OASL, OBSL1, OCLN, OGFR, OGN, OLFM4, OLFML1, OMD, ORC2, ORM1, ORM2, OS9, OSMR, P2RX1, P3H1, P3H2, P3H3, P3H4, P4HA1, P4HA2, PADI1, PADI3, PADI4, PAIP2B, PALM2AKAP2, PALMD, PANX1, PARL, PARP1, PARP14, PARP9, PARVG, PAX9, PBK, PCCA, PCDH1, PCLAF, PCNA, PCOLCE, PCP4, PCP4L1, PCYT1A, PDCD4, PDE1C, PDE2A, PDIA4, PDIA5, PDIA6, PDLIM2, PDPN, PDZK1IP1, PEBP1, PEDS1, PEG10, PERP, PES1, PFN2, PGAM2, PGC, PGD, PGM2L1, PGM5, PHC2, PHF6, PHGDH, PHLDA1, PHLDB2, PHYHD1, PI16, PI3, PID1, PIGN, PIGR, PIK3AP1, PIK3C2B, PIM1, PITPNM3, PITX1, PJA1, PKMYT1, PKP1, PKP3, PLA2G4B, PLA2G4F, PLAC9, PLAU, PLAUR, PLBD2, PLCD1, PLCD4, PLD1, PLD2, PLD3, PLEK, PLEK2, PLEKHA6, PLEKHA7, PLEKHG6, PLEKHN1, PLIN1, PLIN2, PLIN4, PLK1, PLLP, PLOD1, PLOD2, PLOD3, PLP1, PLPP2, PLPP3, PLVAP, PLXNA2, PML, POF1B, POGLUT2, POLA2, POLD3, POLE, POLE3, POMK, PON1, POSTN, PPFIA1, PPFIBP2, PPIG, PPL, PPM1G, PPP1R13L, PPP1R14C, PPP1R18, PPP2R2A, PPP2R5A, PRC1, PRELP, PRH1, PRIM1, PRKAA2, PRKAR2B, PRKG2, PRKRIP1, PROM2, PRSS22, PRSS27, PRSS3, PRSS8, PRTFDC1, PSAP, PSCA, PSTPIP2, PTDSS1, PTGDS, PTGR1, PTGS1, PTGS2, PTK6, PTK7, PTN, PTPN2, PXDN, PYCR1, PYCR2, PYGM, PZP, QSOX1, RAB10, RAB11A, RAB11FIP1, RAB20, RAB25, RAB27B, RAB3B, RAB3D, RACGAP1, RAI14, RALY, RAPGEFL1, RASAL1, RBM28, RBMS2, RBMX, RBP1, RBP4, RCN1, RCN2, RCN3, RDH12, RECK, RECQL, RELB, RETN, REXO4, RFC2, RFC4, RFC5, RFLNB, RGN, RGS12, RHBDD2, RHCG, RHOD, RIF1, RIGI, RIOK3, RIT1, RLIG1, RNASE6, RND3, RNF121, RNF141, RNF213, RNH1, RP9, RPTN, RRAD, RRAGD, RRAS, RRBP1, RRM2, RSAD2, RUNX1, RYR2, S100A12, S100A14, S100A16, S100A8, S100A9, SAA4, SAAL1, SACK1D, SACK1F, SACK1G, SASH1, SBSN, SBSPON, SCARA5, SCARB1, SCARF2, SCD5, SCEL, SCIN, SCML2, SCN7A, SCPEP1, SDC1, SDCBP2, SDHAF2, SDR16C5, SDS, SEC24D, SEC62, SELENBP1, SELP, SEMA3F, SEMA7A, SERPINA1, SERPINA6, SERPINA7, SERPINB1, SERPINB10, SERPINB12, SERPINB13, SERPINB2, SERPINB3, SERPINB4, SERPINB5, SERPIND1, SERPINE1, SERPINH1, SF3B5, SFN, SFRP2, SFRP4, SGCD, SGCE, SH2D4A, SH3BGR, SH3BGRL2, SH3BP4, SH3GLB2, SH3PXD2B, SH3RF2, SH3YL1, SHCBP1, SHMT1, SHROOM3, SIGLEC5, SKA3, SKAP2, SKP2, SLBP, SLC12A7, SLC16A1, SLC16A3, SLC16A7, SLC1A4, SLC1A5, SLC20A2, SLC22A3, SLC25A32, SLC26A6, SLC2A1, SLC2A3, SLC2A5, SLC33A1, SLC35B2, SLC35C1, SLC38A1, SLC38A2, SLC38A5, SLC39A1, SLC39A13, SLC39A14, SLC39A7, SLC43A2, SLC44A2, SLC5A1, SLC7A8, SLC9A9, SLFN11, SLMAP, SLPI, SLURP1, SLURP2, SMARCA1, SMARCA5, SMARCC1, SMC2, SMC4, SMS, SMTN, SNCG, SNTA1, SNTB2, SOAT1, SOD2, SOD3, SORBS1, SORBS2, SORT1, SOWAHB, SOX9, SP110, SPAG5, SPARC, SPATS2, SPC24, SPC25, SPINK5, SPINK7, SPINT1, SPON2, SPP1, SPRR1A, SPRR1B, SPRR2A, SPRR2D, SPRR3, SPTBN2, SRPX, SRPX2, SRSF6, SSC5D, SSPN, SSR3, SSRP1, ST3GAL4, ST6GAL1, ST6GALNAC1, STAP2, STAT1, STAT2, STC1, STEAP1, STIM1, STK17A, STK17B, STMN1, STRA6, STRIP2, STUM, SUB1, SULF1, SULF2, SULT1A4, SULT2B1, SUMO1, SUPT16H, SVBP, SYN2, SYNGR3, SYNM, SYNPO2, SYTL1, TACC2, TACC3, TACSTD2, TANC2, TAP1, TAP2, TAX1BP1, TBL1XR1, TBXAS1, TC2N, TCAF2, TCF3, TCHH, TCOF1, TCP11L2, TECR, TENM2, TF, TFB2M, TFRC, TGFB1, TGFB2, TGFB3, TGFBR3, TGM1, TGM3, TGM5, THAP4, THBS1, THBS2, THEMIS2, THSD4, THSD7A, TIAM1, TIMELESS, TIMP1, TIPIN, TJAP1, TJP1, TJP2, TJP3, TK1, TLR2, TM7SF2, TMEM154, TMEM230, TMEM35A, TMEM40, TMEM45A, TMEM79, TMEM87B, TMOD2, TMPRSS11A, TMPRSS11B, TMPRSS11D, TMPRSS11E, TMPRSS2, TMPRSS4, TMT1B, TNC, TNFAIP6, TNFSF10, TNN, TNS1, TNS3, TNS4, TNXB, TOLLIP, TOM1, TOM1L1, TOM1L2, TOP1, TOP2A, TOPBP1, TP53, TP53BP1, TP53I3, TPD52L1, TPM4, TPPP3, TPRG1, TPRN, TPSAB1, TPST1, TPX2, TRAM2, TRIM16, TRIM29, TRIP10, TRIP13, TRMT5, TRMT6, TSPAN7, TSPYL5, TTC22, TTC39A, TTC9, TTK, TTR, TTYH3, TUFT1, TUSC1, TWSG1, TXN, TXNDC12, TXNRD1, TYMP, TYMS, TYROBP, UACA, UAP1L1, UBA2, UBE2C, UBE2L6, UBE2T, UBL3, UBR7, UBXN7, UCHL1, UGT1A10, UGT1A7, UGT8, UHRF1, ULBP2, ULK3, UQCR10, USP6NL, UTRN, VAT1L, VAV1, VCAN, VIP, VIT, VNN2, VPS4B, VRK1, VSIG10L, VSIG4, VSIG8, VWF, WARS1, WDHD1, WDR12, WNK4, WNT10A, WNT2B, WNT4, WWC1, XAF1, XPNPEP2, XPO5, XTBD1, YOD1, ZCCHC3, ZDHHC13, ZFYVE21, ZG16B, ZKSCAN1, ZNF185, ZNF280C, ZNF281, ZNF750, ZWILCH
Column: 41467_2021_25202_MOESM4_ESM.xlsx-a_DE_proteins_T_vs_N-Gene_symbol
Caption: Supplementary Data 2

Genes (196): A2ML1, ADH7, AKR1B10, ALDH3A1, ALOX12, ALOX15B, ANXA1, ANXA8, ANXA8L1, AQP3, ARK2N, BICDL2, BNIPL, C19orf33, C1orf116, C6orf132, CALML3, CAPN14, CAPNS2, CARD14, CEACAM5, CEACAM6, CERS3, CES2, CIMAP2, CKMT1A, CLCA2, CLCA4, CLIC3, CNFN, COXFA4L2, CPA4, CRABP2, CRCT1, CRNN, CRYBG1, CRYBG2, CSTA, CSTB, CXCL17, DAPL1, DEFB4A, DENND2C, DSC2, DSC3, DSG3, DSP, DTX2, DUOXA1, ECM1, EHD3, ENDOU, EPHA2, EPHX3, EPS8L1, ERO1A, ESPL1, EVPL, FABP5, FAM3D, FGFBP1, FLG, FMO2, FUT6, GBP6, GDPD3, GJB2, GJB6, GLTP, GNA15, GRB7, GRHL1, GRHL3, GRPEL2, GSDMC, IGFL1, IL18, IL1A, IL1RN, IL36A, IVL, JUP, KLF5, KLK10, KLK11, KLK12, KLK13, KLK6, KLK7, KLK8, KRT13, KRT15, KRT24, KRT4, KRT5, KRT6A, KRT6B, KRT6C, KRT78, LAD1, LGALS7, LY6D, LYPD2, LYPD3, MAB21L4, MAL2, MPZL2, MUC21, MYH3, NCCRP1, NECTIN1, NECTIN4, NIBAN2, NLRX1, PADI1, PADI3, PAX9, PERP, PGD, PI3, PITX1, PKP1, PKP3, PLEKHN1, PPL, PRSS22, PRSS27, PSCA, PTK6, RAB25, RAPGEFL1, RARG, RHCG, RIPK4, RNASE7, RNF39, S100A11, S100A14, S100A16, S100A2, S100A7, S100A8, S100A9, SACK1A, SACK1B, SACK1C, SACK1D, SACK1G, SACK1H, SAMD9, SBSN, SCEL, SDR16C5, SERPINB1, SERPINB13, SERPINB2, SERPINB3, SERPINB4, SERPINB5, SFN, SLC7A1, SLURP1, SLURP2, SOX15, SPINK5, SPINK7, SPRR1A, SPRR1B, SPRR2A, SPRR2D, SPRR3, SULT2B1, TACSTD2, TGM1, TGM3, TGM5, TMEM154, TMEM40, TMEM79, TMPRSS11A, TMPRSS11B, TMPRSS11D, TMPRSS11E, TMPRSS4, TPRG1, TRIM16, TRIM29, TTC22, TTC9, UGT1A10, UGT1A7, ULBP2, UPK3BL2, VSIG10L, ZNF185, ZNF750
Column: 41467_2021_25202_MOESM4_ESM.xlsx-b_Esophagus_specific_proteins-Gene_symbol
Caption: Supplementary Data 2

Genes (1536): A2ML1, AAK1, AARS1, ABCC1, ABCC5, ABI1, ABL2, ABLIM1, ABLIM2, ABLIM3, ACIN1, ACTB, ACTL6A, ACTN1, ACTR8, ADARB1, ADD1, ADD3, ADGRL2, AEBP1, AFAP1, AFAP1L2, AFDN, AGAP1, AGGF1, AGR2, AHDC1, AHNAK, AHNAK2, AKAP11, AKAP12, AKAP13, AKAP17A, AKAP9, AKNA, AKR1B10, AKR1C3, ALDH1A1, ALDH3A1, ALMS1, ALOX5, ALX1, AMFR, AMOT, AMPD3, ANK3, ANKLE2, ANKRD11, ANKRD12, ANKRD17, ANKRD35, ANKRD6, ANLN, ANO1, ANTXR1, ANXA1, ANXA3, AP3D1, APBA2, APBB2, APC, API5, APOA2, APOF, ARF3, ARF4, ARF6, ARFGAP1, ARFGEF3, ARFIP1, ARHGAP15, ARHGAP17, ARHGAP20, ARHGAP21, ARHGAP22, ARHGAP27, ARHGAP32, ARHGAP35, ARHGAP5, ARHGDIA, ARHGEF11, ARHGEF12, ARHGEF16, ARHGEF2, ARHGEF4, ARHGEF40, ARHGEF5, ARID4B, ARID5B, ARMC10, ARMCX3, ARPC1B, ARPC5, ASAP1, ASMTL, ASPH, ASPM, ASPSCR1, ATAD2, ATF7IP, ATN1, ATP13A3, ATP13A4, ATP2B1, ATP2C1, ATP7A, ATP8B2, ATR, ATRX, ATXN2, AUTS2, B4GALT1, BACC1, BAG3, BAHD1, BAIAP2, BAIAP2L1, BASP1, BAZ1B, BBX, BCAM, BCAS3, BCKDHA, BCL11B, BCL2L11, BCL2L12, BCL3, BCL6, BCL9L, BCLAF1, BICC1, BICD1, BICDL2, BIN1, BIN2, BLNK, BLTP1, BLVRA, BNIPL, BOD1L1, BOP1, BORA, BPNT2, BPTF, BRAT1, BRCA1, BRD1, BRD2, BRD3, BRF2, BRPF1, BTBD9, BUB1B, BUD13, C14orf93, C15orf62, C1QBP, C1orf116, C2CD5, C3AR1, C6orf132, C9orf152, CABIN1, CACNA1C, CAMK4, CAMKK2, CAMSAP1, CAMSAP2, CAMSAP3, CAPG, CARD14, CARD6, CARD9, CARHSP1, CARMIL1, CASP10, CASP8AP2, CAST, CAVIN2, CBFA2T2, CBLL1, CBR1, CBR3, CBX3, CBX6, CCDC120, CCDC14, CCDC6, CCDC82, CCNY, CCNYL1, CD274, CD276, CD2AP, CDAN1, CDC20, CDC25C, CDC42BPB, CDC42BPG, CDCA2, CDH11, CDK1, CDK11A, CDK11B, CDK12, CDK13, CDK18, CDK5RAP2, CDR2, CDV3, CEBPE, CENPA, CENPC, CENPF, CEP112, CEP170, CEP192, CEP295, CEP350, CEP68, CEP89, CFL1, CGN, CGNL1, CHAF1A, CHAF1B, CHAMP1, CHD1, CHD2, CHD3, CHD4, CHMP2B, CHRDL1, CHTF18, CIC, CIMAP2, CIT, CKAP4, CKAP5, CKB, CLASP1, CLASRP, CLIC3, CLIC4, CLIP1, CLIP2, CLSPN, CMKLR1, CMTR1, CNKSR1, CNKSR2, CNNM3, CNOT10, CNOT12, CNOT3, CNR2, CNTRL, COBL, COBLL1, COG4, COG5, COIL, COL14A1, COL19A1, COL1A1, COL28A1, COPA, COPRS, CORO1A, CORO7, COTL1, CPAP, CRACD, CRACDL, CRAMP1, CRB3, CRCT1, CREBBP, CRELD2, CRNN, CRYAB, CRYBG1, CRYBG3, CSNK1E, CSPP1, CSTF2, CTDP1, CTDSPL2, CTIF, CTNNA1, CTNNB1, CTNND1, CTR9, CTTNBP2, CTU2, CUL3, CUL4B, CUL9, CUX1, CXCR2, CXXC1, CYB561, CYBA, CYP2C18, CYSRT1, DAAM1, DAPK2, DAXX, DBF4, DBNL, DCAF1, DCAF15, DCTN1, DDX17, DDX21, DDX39A, DDX51, DDX54, DEK, DENND1A, DENND2B, DENND2C, DENND4A, DENND4C, DENR, DEPTOR, DERL1, DGCR8, DHX34, DIDO1, DIP2B, DIXDC1, DLG1, DLG3, DLG5, DLX6, DMWD, DMXL2, DNAJC5, DNM1, DNMT1, DNMT3A, DNPH1, DNTTIP2, DOCK11, DOCK4, DOCK7, DOK3, DOP1B, DPYSL2, DPYSL3, DSC2, DSC3, DSG1, DSN1, DSP, DST, DTNA, DTX3L, DUOX1, DVL1, EBAG9, ECM1, ECT2, EDC4, EEFSEC, EEIG1, EFNB1, EFS, EHBP1, EIF3F, EIF4A3, EIF4EBP2, EIF4G1, EIF4G3, EIF5, EIF5B, ELF2, ELMO2, ENO1, EOMES, EPB41L1, EPB41L2, EPB41L3, EPB41L4A, EPHA1, EPHA2, EPHB3, EPHB4, EPN1, EPN3, EPPK1, EPS8L1, EPS8L2, ERBB2, ERBB3, ERBIN, ERC1, ERCC6, ERCC6L2, ERGIC3, ESCO2, ESF1, ESRP2, ESYT1, ETV6, EVA1C, EVI5, EVPL, EXO1, EXOC8, EXPH5, EYA3, EZHIP, EZR, FAF2, FAM135A, FAM53C, FAM76B, FANCI, FARP2, FAS, FBH1, FBLN1, FBN1, FBXL2, FBXO28, FBXW5, FGA, FGD5, FGD6, FGFR3, FGR, FHOD1, FIG4, FILIP1L, FKBP15, FLG, FLNA, FLNB, FLNC, FMN2, FMNL1, FMNL2, FN1, FNBP4, FNDC3B, FNIP1, FOSL2, FOXK1, FOXK2, FOXO6, FRMD6, FRS2, FRYL, FSCN1, FUBP1, FUT8, FXR1, FYB1, FYN, G3BP2, GAB1, GAB2, GAPDH, GAPVD1, GARS1, GAS2L1, GATAD2A, GATAD2B, GBP1, GBP6, GCFC2, GCN1, GFPT2, GGA2, GHDC, GIPC1, GJA1, GLG1, GLI2, GLI3, GMIP, GMPR2, GOLGA2, GOLGA3, GOLGB1, GOLM2, GON4L, GPAM, GPATCH8, GPHN, GPNMB, GPR183, GPR34, GPRASP2, GPRIN3, GPSM1, GPX1, GRAMD1A, GRAMD2B, GREM2, GRHL1, GRHL2, GRHL3, GRSF1, GSE1, GSR, GTF2IRD1, GTPBP6, GTSE1, GYS1, HAT1, HAUS6, HAUS7, HBG1, HBG2, HCFC1, HCK, HCLS1, HDAC1, HDAC2, HDGFL2, HDGFL3, HECTD1, HECTD4, HELB, HERC1, HID1, HIP1, HIRA, HIRIP3, HIVEP2, HJURP, HLA-B, HMGA2, HMGXB4, HNRNPA1L2, HNRNPD, HNRNPH1, HNRNPH3, HNRNPK, HNRNPM, HOMER3, HOMEZ, HOOK1, HOPX, HOXA4, HOXC10, HP1BP3, HPS5, HRH1, HS1BP3, HSF1, HSP90AA1, HSP90B1, HSPB1, HSPD1, HSPH1, HTATSF1, HUWE1, HYCC2, HYOU1, ICE1, IFI16, IFT22, IGF2BP1, IGF2BP2, IL10RB, IL4R, ILF3, IMMT, INCENP, INF2, INPP4A, INPP4B, INTS1, INTS10, INTS9, IQSEC1, IRF2BP2, IRF2BPL, IRF6, IRS1, IRS2, IRX5, ITGB1BP1, ITPR2, ITPRID2, ITSN2, IVNS1ABP, IWS1, JPH1, JUP, KANK1, KANSL1, KANSL2, KAT14, KAT6A, KAT7, KAZN, KCNAB2, KCNH2, KDM1B, KDM2B, KIAA0232, KIAA0930, KIAA1217, KIAA1328, KIAA1549L, KIAA1671, KIDINS220, KIF11, KIF1A, KIF21A, KIF26B, KIF4A, KIF7, KLC3, KLF4, KLHDC7B, KLHL22, KLRG2, KMT2A, KMT2B, KMT2D, KNL1, KPRP, KRT1, KRT10, KRT12, KRT13, KRT14, KRT15, KRT16, KRT17, KRT19, KRT20, KRT23, KRT33A, KRT34, KRT4, KRT5, KRT75, KRT78, KRT8, KRT9, KRTCAP2, KSR1, L3MBTL2, L3MBTL3, LAD1, LAMB1, LAT2, LATS1, LBR, LCK, LCP1, LEMD2, LEO1, LGALS1, LIG1, LIMA1, LIMCH1, LIMK1, LIN54, LMNA, LMNB1, LMNB2, LMO7, LNX1, LPCAT2, LPIN1, LRCH4, LRP1, LRPAP1, LRRC41, LRRFIP1, LSM11, LSP1, LTBP1, LTBP2, LUZP1, LYN, LYPD3, LYSMD2, LZTS1, M6PR, MACF1, MAEL, MAFB, MAGEA10, MAGED1, MAGED2, MAGI1, MAGI3, MAGOH, MAML1, MAP1A, MAP1B, MAP1S, MAP2K5, MAP3K2, MAP3K6, MAP4K4, MAP7D1, MAP7D3, MAPK3, MAPT, MARCKSL1, MARK1, MARK2, MAST1, MAST2, MAST4, MATR3, MBD2, MBP, MCC, MCM2, MCM3, MCM4, MCMBP, MCTP2, MDC1, MEAK7, MECP2, MED1, MED13L, MEF2D, MELK, METTL16, METTL6, MFAP1, MFSD6, MGA, MGLL, MIA3, MICAL1, MICAL3, MICALL1, MINDY1, MINK1, MIS18BP1, MITF, MKI67, MKNK2, MLF1, MMACHC, MORC2, MORC4, MOV10, MPHOSPH8, MPHOSPH9, MPLKIP, MPP7, MPRIP, MPZL1, MPZL2, MRC2, MROH6, MS4A1, MSANTD3, MSH6, MSL1, MSX2, MTA1, MTBP, MTCL1, MTCL2, MTDH, MTM1, MTMR1, MTMR10, MTMR3, MTMR6, MUC21, MVB12B, MVP, MX1, MXRA5, MYBBP1A, MYBL2, MYCBP2, MYH10, MYH9, MYLK, MYO18A, MYO1B, MYO1D, MYO5A, MYOF, MYPN, N4BP1, N4BP3, NAA10, NAA30, NADK, NAF1, NASP, NAV1, NBEAL1, NBEAL2, NBN, NCAPG, NCAPH2, NCCRP1, NCF2, NCKAP5L, NCOA2, NCOA6, NCOA7, NCOR1, NCOR2, NDE1, NDRG1, NDRG2, NEBL, NECTIN1, NECTIN2, NECTIN4, NEDD4L, NEK4, NEK6, NELFA, NELFE, NEO1, NES, NET1, NFATC1, NFATC2IP, NFATC3, NFATC4, NFIB, NFIC, NFIX, NFKB2, NHERF1, NHSL1, NHSL3, NIBAN2, NIFK, NIN, NIPBL, NISCH, NKAP, NKTR, NOC2L, NOL8, NONO, NOP14, NOP16, NOP58, NOTCH2, NRXN1, NSD2, NSMCE3, NT5C, NUCB1, NUCKS1, NUCLEOLIN, NUDT5, NUFIP2, NUMB, NUP133, NUP188, NUP214, NUP93, NUP98, OAS2, OBI1, OCLN, OIP5, ORC2, ORC6, OSBPL3, OSBPL8, OXSR1, P2RY14, P2RY2, PA2G4, PACSIN2, PAICS, PAK2, PALB2, PALM, PALM2AKAP2, PALMD, PANK4, PAPOLA, PAPOLG, PARD3, PARD6B, PARP1, PARP10, PARP14, PARP4, PBK, PBRM1, PCDH1, PCDH7, PCIF1, PDCL, PDE4C, PDLIM2, PDLIM5, PDS5B, PDZD2, PDZRN3, PEAK1, PEPD, PEX14, PEX19, PGK1, PGRMC1, PGRMC2, PHACTR2, PHACTR4, PHF12, PHF2, PHF20, PHF20L1, PHF23, PHF8, PHGDH, PHIP, PHLDB2, PHRF1, PID1, PIGW, PIK3C2B, PIP4P2, PIP5K1A, PITPNM2, PKM, PKP1, PKP3, PKP4, PLAA, PLCH2, PLD1, PLEC, PLEK2, PLEKHA4, PLEKHA5, PLEKHA6, PLEKHA7, PLEKHG3, PLEKHG6, PLEKHN1, PLEKHO2, PLIN5, PLLP, PLPBP, PLS3, PLXDC2, PML, PMM1, PNISR, PNKP, PNPLA6, POF1B, POLD3, POLDIP3, POLE, POLE3, POLL, POLR1D, POLR1E, POLR3E, POMT2, POU2F1, PPAN, PPFIA1, PPFIA3, PPFIBP2, PPIG, PPIP5K2, PPL, PPP1R12B, PPP1R13L, PPP1R14C, PPP1R18, PPP1R3D, PPP2R5A, PPP4R2, PPP6R2, PPRC1, PRAG1, PRAM1, PRCC, PRDM2, PRICKLE2, PRKAA1, PRKAB1, PRKAB2, PRKAG2, PRKAR2B, PRKCB, PRKCI, PRKCQ, PRKD1, PRKD3, PROB1, PROM2, PRP4K, PRR11, PRR12, PRR5, PRR5L, PRRC2A, PRRC2C, PSD4, PSIP1, PSMA1, PSMA2, PSMB10, PSMD4, PSME4, PTAFR, PTGDR2, PTK2B, PTOV1, PTPN1, PTPN12, PTPN13, PTPN14, PTPN2, PTPN21, PTPN22, PTPRK, PTPRN2, PTTG1, PUM2, PUS7, QSOX2, RAB10, RAB11FIP1, RAB12, RAB13, RAB34, RAB40C, RACGAP1, RAD54L2, RAD9A, RAF1, RAI14, RALGAPA1, RAN, RANBP2, RANBP3, RAPGEF1, RAPGEF6, RAPGEFL1, RAPH1, RASAL2, RASAL3, RAVER1, RB1, RB1CC1, RBBP4, RBBP6, RBBP8, RBCK1, RBL1, RBM12B, RBM14, RBM15, RBM6, RBMS1, RCC1, RCSD1, RECQL, RECQL4, RECQL5, RELCH, RELT, RERE, RESF1, REV3L, REXO1, RFC1, RFC3, RFTN1, RFX7, RGPD2, RGPD8, RGS12, RGS14, RHBDF1, RHOV, RIC1, RIC8B, RICTOR, RIF1, RING1, RIOK3, RIPK1, RIPOR2, RIPOR3, RIT1, RNASEL, RNF169, RNF213, RNH1, RNPC3, RNPS1, ROCK1, ROCK2, RPAP1, RPGR, RPL12, RPL3, RPRD2, RPS20, RPS3A, RPS6KC1, RPS8, RRAD, RRM2, RRP15, RRP36, RSF1, RTF1, RTKN, RUBCN, RUNX1, RUNX3, RUSC2, S100A14, S100A16, SAAL1, SACK1B, SAFB, SAFB2, SAMD1, SAMD4B, SAMSN1, SAR1A, SASH1, SAV1, SAXO6, SBF1, SBSN, SCAF1, SCAF11, SCAMP3, SCAMP4, SCARF2, SCCPDH, SCEL, SCML2, SCN7A, SCNN1B, SCNN1G, SCRIB, SDF4, SEC24B, SEC31A, SEC63, SELENOP, SENP1, SENP6, SERBP1, SERINC5, SERPINB1, SERPINB3, SERPINB4, SERPINH1, SETD1A, SETD2, SETX, SF3B1, SF3B2, SF3B3, SFN, SFSWAP, SGSM2, SH2D4A, SH3BP1, SH3RF2, SHC1, SHCBP1, SHROOM3, SIGLEC7, SIK2, SIN3A, SIPA1L1, SIPA1L2, SIPA1L3, SIRT1, SIRT6, SKA3, SLAIN2, SLC12A4, SLC12A6, SLC12A7, SLC15A4, SLC20A2, SLC2A10, SLC2A6, SLC35F6, SLC38A10, SLC3A1, SLC43A2, SLC45A4, SLC4A2, SLC71A2, SLCO2B1, SLK, SLMAP, SLTM, SLX4, SMAD5, SMARCA1, SMARCA4, SMARCA5, SMARCAD1, SMARCC2, SMC1A, SMC3, SMC5, SMIM1, SNAI2, SNAPC4, SND1, SNIP1, SNTB1, SNU13, SNUPN, SNX1, SNX2, SNX21, SON, SORBS1, SORBS2, SORBS3, SOWAHB, SOWAHC, SOX4, SP100, SP110, SP140, SPAG9, SPARCL1, SPATA6, SPATS2L, SPCS1, SPECC1, SPEG, SPEN, SPICE1, SPINK5, SPN, SPP1, SPR, SPRR1A, SPRR2A, SPRR2D, SPRR3, SPTAN1, SPTBN1, SPTBN2, SRC, SRCAP, SREBF1, SRFBP1, SRGAP1, SRGAP3, SRP14, SRPK3, SRRM1, SRRM2, SRRT, SRSF1, SRSF10, SRSF2, SRSF7, SRSF8, SRSF9, SSH1, SSH2, SSH3, SSRP1, STAMBPL1, STARD3NL, STAT1, STAT2, STIM1, STIM2, STING1, STK3, STMN1, STON2, STOX2, STXBP4, STXBP5, SUB1, SUDS3, SULT2B1, SUPT16H, SUPT20H, SUPT5H, SUPT6H, SV2A, SVIL, SYDE1, SYMPK, SYNE2, SYNJ1, SYNPO2, SYNRG, SYTL1, SYTL4, TACC2, TACC3, TAF10, TAF3, TANC1, TANC2, TANK, TBC1D10A, TBC1D23, TBC1D2B, TBC1D5, TBC1D9B, TBX3, TC2N, TCEA1, TCF20, TCIRG1, TCOF1, TENT4A, TF, TFAP2C, TFPT, TGFB1I1, TGFBR1, TGM1, TGM3, THEMIS2, THOC2, THOC5, THRAP3, TIAM1, TICRR, TIMELESS, TIMM8A, TJAP1, TJP1, TJP2, TJP3, TLK1, TLN1, TMBIM1, TMEM115, TMEM123, TMEM134, TMEM154, TMEM184B, TMEM214, TMEM39A, TMEM40, TMEM51, TMEM94, TMF1, TNC, TNIK, TNIP1, TNRC18, TNS1, TNS2, TNS3, TNS4, TNXB, TOE1, TOM1, TOM1L2, TOP2A, TOPBP1, TOPORS, TOR1AIP1, TP53, TP53BP1, TP53BP2, TPM4, TPRG1, TPRN, TRA2A, TRA2B, TRAF4, TRERF1, TRIM16, TRIM2, TRIM24, TRIM29, TRIO, TRIOBP, TRIP12, TRIT1, TRMT10C, TRO, TRPC6, TRPM7, TSC2, TSC22D4, TSHZ3, TSNAX, TTF1, TTN, TTR, TTYH3, TWF1, TXN, TXNRD3, TYMP, TYRO3, U2SURP, UBA6, UBAP1, UBE2I, UBE2O, UBE3A, UBE3B, UBE4B, UBR3, UBXN1, UCKL1, UHRF1, UNG, UNK, USO1, USP1, USP11, USP20, USP36, USP42, USP47, USP54, USP6NL, USP9X, UTP14A, UTP18, UTP3, UTRN, VANGL1, VASP, VCAN, VCL, VCP, VDAC2, VIM, VIPAS39, VIPR2, VIRMA, VPS13D, VPS50, VPS51, VPS53, VRK3, VSIG10L, VSIG2, WAC, WASHC2A, WASHC2C, WASHC3, WASL, WDR11, WDR33, WDR44, WDR62, WDR75, WIPF2, WIZ, WNK1, WNK4, WRAP53, WTAP, WWC1, XIRP1, XPC, XPO4, XPO6, XPR1, XRCC1, XRCC4, XRN2, YBX3, YES1, YY1AP1, ZBP1, ZBTB18, ZBTB20, ZBTB34, ZBTB37, ZBTB4, ZBTB46, ZC3H13, ZC3H18, ZC3HC1, ZDHHC5, ZEB1, ZEB2, ZFAND2B, ZFHX3, ZFP36, ZFP91, ZHX2, ZKSCAN4, ZKSCAN8, ZMYND11, ZMYND8, ZNF106, ZNF148, ZNF185, ZNF217, ZNF22, ZNF239, ZNF281, ZNF316, ZNF318, ZNF384, ZNF395, ZNF469, ZNF532, ZNF592, ZNF597, ZNF609, ZNF618, ZNF638, ZNF639, ZNF687, ZNF800, ZRANB2, ZXDC, ZZEF1
Column: 41467_2021_25202_MOESM4_ESM.xlsx-c_DE_phosphosites_T_vs_N-Gene_symbol
Caption: Supplementary Data 2

Paper: PMC8368010 (part 2 of 3)
